Paper: PMC10766602
Source: Rummagene, which extracts columns of genes from supplementary tables. Genes are given as human symbols even where the study used another organism, and not in the table's order.

Column: 12276_2023_1128_MOESM1_ESM.docx-0-Name; 12276_2023_1128_MOESM1_ESM.docx-1-Name; 12276_2023_1128_MOESM1_ESM.docx-2-Name
Caption: using Phusion polymerase (Thermo Fisher Scientific) and then ligated with the pRG2-GG vector (Addgene **1**)  Supplementary Information
Genes (28): RPE65 EIF3D MYOCD PRKRA POU5F1 DNMT1 RNF2 HFE EMX1 CCR5 BACH2 PLXNB2 ADAMTS4 ATF1 LGALS3 HBB CREB1 TTN JAK2 CXCR4 ARG1 FANCF PSMD1 EPHB3 PPP1R12C NEUROG2 EPHA8 TGM2
